Gene lists read by software from the paper's tables and supplementary files (Rummagene). Names were converted to human gene symbols, whatever the organism studied; row order is not kept.

Genes (7): AXIN1 CTNNB1 PIK3CA HRAS BRAF RAF1 DCUN1D1
Column: ijms-25-01966.nxml-Table_1-Unnamed_0

Paper: PMC10888156
